Paper: PMC8214626
Gene lists read by software from the paper's tables and supplementary files (Rummagene). Names were converted to human gene symbols, whatever the organism studied; row order is not kept.

Column: 41419_2021_Article_3914.nxml--Gene
Caption: (RT-qPCR). qPCR was performed in triplicate with the following thermocycling conditions: 95 °C for **1**  Primer sequencesβ-ActinPCGF1CD133CD44ALDH1A1Oct4EZH2KDM6AKDM6BKMT2AKMT2BKMT2CCD133 #1 (ChIP)CD133 #2 (ChIP)CD44 (ChIP)ALDH1A1 (ChIP)
Genes (10): ALDH1A1, CD44, EZH2, KDM6A, KDM6B, KMT2A, KMT2B, KMT2C, PCGF1, PROM1
